Paper: PMC7468490
Source: Rummagene, which extracts columns of genes from supplementary tables. Genes are given as human symbols even where the study used another organism, and not in the table's order.

Column: Table_4.XLSX-weighted-top-500_weighted_co-expression_correlation_coefficients_in_the_GO-BP_term_of_mitotic_nuclear_division
Caption: of genes in the sub-network with MCC method (only top 500 correlations were concerned, **Supplementary Table S4**)  Click here for additional data file
Genes (40): AURKA, BIRC5, BORA, BUB1B, CCNB1, CDC20, CDC6, CDCA5, CDCA8, CENPE, DLGAP5, FBXO5, KIF11, KIF14, KIF18A, KIF18B, KIF23, KIF2C, KIF4A, KNTC1, MAD2L1, MKI67, NCAPG, NDC80, NEK2, NUF2, NUSAP1, PLK1, PRC1, PSRC1, PTTG1, RACGAP1, SMC4, TACC3, TPX2, TRIP13, TTK, UBE2C, UBE2S, ZWINT

Column: Table_4.XLSX-weighted-Unnamed_1
Caption: of genes in the sub-network with MCC method (only top 500 correlations were concerned, **Supplementary Table S4**)  Click here for additional data file
Genes (37): ANLN, AURKA, BIRC5, BUB1B, CCNB1, CDC20, CDC6, CDCA8, CENPE, DLGAP5, KIF11, KIF14, KIF18A, KIF18B, KIF23, KIF2C, KIF4A, KNTC1, MAD2L1, MKI67, NCAPG, NDC80, NEK2, NUF2, NUSAP1, PLK1, PRC1, PSRC1, PTTG1, RACGAP1, TACC3, TPX2, TRIP13, TTK, UBE2C, UBE2S, ZWINT
